Paper: PMC5274717 (part 3 of 3)
Source: Rummagene, which extracts columns of genes from supplementary tables. Genes are given as human symbols even where the study used another organism, and not in the table's order.

Column: NIHMS843601-supplement-Table_S6.xlsx-Golgi-gene
Caption: overall distribution of the cell compartment in which they should be located (Figure 7E; **Table S6**)
Genes (41): ACO1, ACSL3, ARF6, ATP1A1, CALR, CAT, CORO7, CSDE1, DNM2, DPY30, FASN, GBF1, GDI2, GNAI3, H1-0, LAMTOR1, LIG1, MAP2K2, MAPK1, MAPRE1, PI4K2A, PSMB3, PSMB6, PUF60, RAB10, RAB1B, RAB6B, RUVBL1, SAR1B, SERPINA1, SLC1A5, SP3, STIP1, STRN3, TCP1, THOC3, TMED10, UBAC1, USO1, VAPB, YKT6

Column: NIHMS843601-supplement-Table_S6.xlsx-Cytoskel_and_plasma_membrane-gene
Caption: overall distribution of the cell compartment in which they should be located (Figure 7E; **Table S6**)
Genes (143): ABCC4, ACIN1, ACLY, ACTB, ACTG1, ACTN4, ACTR2, ADD1, ADD2, ANK1, ANXA7, ARF1, ARF6, ARHGAP17, ATP1A1, ATP1B3, ATP2B4, ATP5F1A, ATP5F1B, ATP6V1B2, BLVRB, CA2, CAD, CAP1, CAPZA1, CAPZB, CAT, CCDC124, CCDC6, CCT3, CCT8, CD2AP, CD47, CFL1, CHMP3, CLIC1, CLIC4, CLTA, CLTB, CLTC, CORO1C, CRLF3, CSDE1, DDX23, DMTN, DNAJB4, DNM2, EEF1A1, EEF2, EHD2, EHD3, EIF5, ENO1, EPB41, EZR, FASN, FSCN1, GAPDH, GNA13, GNAI2, GNAI3, GNB1, GNB4, GTF2F2, H1-0, HNRNPA1, HSP90AA1, HSP90B1, HSPA5, HSPD1, IDE, ITGB1, ITPRIP, KARS1, LAMP2, LAMTOR1, LCP1, LGALS3, MAP2K6, MAPK1, MAPRE1, MDH2, METAP2, MPP1, MSN, MYH10, MYH9, NFE2, NMT1, NSF, NSFL1C, PACSIN2, PARK7, PDIA6, PFN1, PIP4K2B, PKM, PNN, PNP, PPP2CA, PSMA4, PSMB3, PTPN7, RAB2B, RAB5A, RAB5B, RAB8A, RAP1A, RAP2B, RGS10, RIC8A, RPSA2, S100A9, SCFD1, SEPHS1, SERBP1, SHMT2, SLC16A1, SLC1A5, SLC29A1, SLC2A1, SLC2A4, SLC4A1, SLC7A5, SNAP23, SP3, SPTB, STAG2, STOM, STRN3, TARS1, TBCA, TCERG1, TFRC, TLN1, TMED10, TMOD1, TPM3, TUBB4B, UBA52, UBAC1, XRCC5, YWHAH

Column: NIHMS843601-supplement-Table_S6.xlsx-Mitochondrion-gene
Caption: overall distribution of the cell compartment in which they should be located (Figure 7E; **Table S6**)
Genes (108): ACAT1, ACLY, ACO1, ACO2, ADH5, ALAS2, ALDH9A1, ARG2, ARGLU1, ATP5F1A, ATP5F1B, ATP5F1C, ATP5IF1, ATP5ME, ATP5PB, BAX, BCL2L1, CCT7, CHCHD3, CLIC1, CLIC4, CMPK2, CPOX, CPT1A, CYB5R1, DDX23, DLD, DNAJA1, ETFA, FASN, FH, FIS1, FKBP4, GBF1, GLRX, GLRX5, HCFC1, HINT2, HK1, HSP90AA1, HSP90AB1, HSPA5, HSPA9, HSPD1, HSPE1, IDE, IDH1, IDH2, ILF3, KARS1, LAP3, LDHA, LDHB, LETM1, LIG1, MAP2K2, MAPK1, MDH2, MPDU1, MYH10, NARS1, NDUFS2, NUDT1, OAT, OGDH, PARK7, PDHB, PFDN2, PI4K2A, PPP1CC, PPP2CA, PRDX3, PRDX5, PSMB3, PTRH2, PUF60, PUS1, RAB11B, RAB1B, RANBP2, RARS1, RPL10A, SAMM50, SCP2, SFXN1, SHMT2, SLC25A3, SLC25A5, SLC25A6, SND1, SOD1, SRI, STOM, TBC1D15, TGM2, TIMM44, TRNT1, TUFM, TXN, UBA1, UQCRC1, UQCRC2, UQCRQ, VARS1, VDAC2, VDAC3, YKT6, YWHAE

Column: NIHMS843601-supplement-Table_S6.xlsx-Endoplasmic_reticulum-gene
Caption: overall distribution of the cell compartment in which they should be located (Figure 7E; **Table S6**)
Genes (36): ACO1, ACSL3, BAX, CALR, CANX, DPM3, EMD, FKBP2, GET3, HSP90B1, HSPA5, LRRC59, MAP2K2, MPDU1, P4HB, PCMT1, PDIA3, PDIA6, PPIB, PRKCSH, RPN1, RTN3, SAR1B, SERPINA1, SET, SRI, SRP68, SSR1, SSR4, TMX1, UFL1, UGGT1, USO1, VCP, VRK2, YKT6

Column: NIHMS843601-supplement-Table_S6.xlsx-Nucleus_and_nucleolus-gene
Caption: overall distribution of the cell compartment in which they should be located (Figure 7E; **Table S6**)
Genes (284): ABHD14B, ACO2, ACTG1, ACTN4, ADAR, ADH5, ALYREF, ANK1, ANP32B, ANXA7, APEX1, ARL2, ASF1A, ATP5F1B, BAX, BCAS2, BCL2L1, BCLAF1, BRD3, CAD, CALCOCO1, CAND1, CBX3, CBX5, CCT5, CD2AP, CDK11A, CDK12, CDKN1B, CENPU, CGGBP1, CHD2, CLIC1, CMAS, COPS4, COPS5, CSNK1A1L, CSTB, DCUN1D1, DDX17, DDX21, DDX23, DDX3X, DDX3Y, DDX46, DEK, DHX15, DNAJA1, DNAJC9, DPY30, EDF1, EHD2, EHD3, EZR, FKBP3, FUBP3, GET3, GLRX, GLRX5, GNA13, GPS1, GTF2B, GTF2F2, H1-0, H1-10, H1-2, H1-4, H2AC11, H2AC12, H2AC14, H2AC18, H2AC20, H2AC21, H2AC4, H2AC6, H2AC7, H2AJ, H2AX, H2AZ1, H2AZ2, H2BC11, H2BC13, H2BC14, H2BC15, H2BC17, H2BC18, H2BC21, H2BC26, H2BC3, H2BC5, H2BC9, H3-3A, H3-3B, H3-4, H3C1, H3C15, H4C1, HEXIM1, HINT2, HMGA1, HMGB1, HMGB2, HMGB3, HMGN1, HMGN2, HMGN5, HNRNPA0, HNRNPA2B1, HNRNPA3, HNRNPF, HNRNPH2, HNRNPH3, HNRNPL, HNRNPU, HP1BP3, HSPA5, HSPA9, ILF3, INIP, ISG20, KHDRBS1, LAP3, LDHA, LEO1, LGALS3, LIG1, MACROH2A1, MAGOH, MAGOHB, MCM2, MCM5, MCM6, MDH2, MRTO4, MSN, MTREX, NACA, NAMPT, NAP1L1, NAP1L4, NASP, NEDD8, NFYC, NHP2, NIPSNAP3A, NOP58, NSUN2, NUCKS1, NUCLEOLIN, NUP153, PA2G4, PARP1, PCNP, PDIA3, PDS5B, PEBP1, PFDN2, PGAM2, PHF6, PIN4, PIR, PITHD1, PPIA, PPIB, PPP1CB, PPP2CA, PRKDC, PRPF3, PRPF31, PRPF6, PRPF8, PSIP1, PSMA4, PSMA6, PSMD11, PSMD14, PSPC1, PTMS, PUS1, RAD21L1, RAD23B, RANBP1, RANBP3, RBM24, RBM3, RBM39, RCC2, RECQL, RGS10, RPA3, RPL10L, RPL21, RPL6, RPS23, RPS3A, RPSA2, RSL1D1, RTCB, RUVBL1, S100A4, S100A9, SAE1, SAFB, SELENBP1, SERBP1, SETSIP, SF1, SF3B5, SFPQ, SH3BGRL, SH3GLB2, SLC25A5, SLC25A6, SMARCA5, SMC1A, SMU1, SND1, SNRNP200, SNRNP70, SNRPA, SNRPD1, SNU13, SNX6, SP3, SRRT, SRSF2, SRSF4, SRSF8, SSB, SSRP1, STAG2, STIP1, STRN3, SUB1, SUMO1, SUMO2, SUMO3, SUMO4, SUPT16H, TBCA, TCEA1, TCERG1, TERF2IP, THOC6, THRAP3, THYN1, TKT, TMX1, TOP1, TOP2A, TPI1, TPP2, TPR, TRA2A, TRIM23, TRIM28, TRIP12, TSC22D4, TSR1, TUBA1A, TUBA3C, TUBB2A, TUBB2B, TUBB4A, TUBB4B, U2AF2, UBE2L3, UBE2NL, UBE2O, UBLCP1, UBTF, UFD1, USO1, USP10, USP15, USP47, VDAC2, VDAC3, VRK2, WBP11, WDR5, XRCC5, XRCC6, ZMAT2

Column: NIHMS843601-supplement-Table_S6.xlsx-Cytoplasm-gene
Caption: overall distribution of the cell compartment in which they should be located (Figure 7E; **Table S6**)
Genes (489): AAAS, AARS1, ABHD14B, ACIN1, ACLY, ACO1, ACP1, ACTB, ACTC1, ACTG1, ACTN4, ACTR2, ADD2, ADK, AFP, AGO2, AGO3, AHCY, AK1, ALDH9A1, ANK1, ANP32B, ANXA5, ANXA7, APEH, ARF1, ARF6, ARG1, ARHGAP17, ARHGDIA, ARL2, ATP1A1, ATP1B3, ATP6V1B2, BANF1, BAX, BCL2L2, BLVRA, BLVRB, BUB3, CA1, CA2, CALCOCO1, CALR, CAND1, CANX, CAPZA1, CAPZB, CARHSP1, CARS1, CAT, CBR3, CCDC124, CCDC6, CCT2, CCT3, CCT4, CCT5, CCT6A, CCT7, CCT8, CD2AP, CDK11A, CDKN1B, CDKN2C, CENPU, CHMP1B, CHMP3, CLIC1, CLIC4, CLTA, CLTB, CLTC, CMPK2, CNDP2, COPG1, COPG2, COPS5, CPOX, CRKL, CRLF3, CSDE1, CSNK1A1L, CSNK2B, CSTB, CTPS1, DARS1, DDI2, DDX17, DDX21, DDX3X, DDX46, DDX6, DHX15, DHX9, DMTN, DNAJA1, DNAJA4, DNAJB4, DNM2, DNPH1, DRG1, EDF1, EEF1A1, EEF1G, EEF2, EHD3, EIF2S2, EIF3A, EIF3C, EIF3G, EIF3I, EIF3J, EIF4A1, EIF4A3, EIF4E, EIF4H, EIF5, ELOC, ENO1, EPB41, EPRS1, ETF1, EZR, FABP5, FARSB, FASN, FH, FKBP4, FSCN1, FTL, FUBP3, G6PD, GAPDH, GCLM, GCN1, GDI2, GGCT, GLRX, GMPR, GMPS, GNA13, GNAI2, GNAI3, GOT1, GPS1, GPT, GSTO1, HARS1, HBA1, HBB, HBG1, HBG2, HDGF, HEXIM1, HGS, HK1, HMGA1, HMGB2, HMGN2, HNRNPA1, HNRNPA2B1, HNRNPR, HPRT1, HSP90AA1, HSP90AB1, HSP90B1, HSPA5, HSPA9, HSPD1, IARS1, IDE, IDH1, IL18, ILF3, IPO7, ISG20, ITGB1, KARS1, KHDRBS1, KIF4A, KIF4B, KPNB1, LAMTOR5, LAP3, LARS1, LCP1, LDHA, LDHB, LGALS3, LMNA, LSM2, LSM7, LTA4H, LXN, MAGOH, MAP2K2, MAP2K3, MAP2K6, MAPK1, MAPRE1, MAT2A, MCM7, MDH1, METAP2, MOB1A, MRTO4, MSN, MYH10, MYH9, MYL12A, MYL12B, NACA, NAMPT, NANS, NARS1, NASP, NCAPD2, NCAPG, NEDD8, NELFB, NGLY1, NHP2, NIPSNAP3A, NMT1, NOP58, NPM1, NRDC, NSF, NSFL1C, NSUN2, NUCKS1, NUDC, NUDT1, NUP107, NUP133, NUP153, NUP205, NUP43, NUP54, OXSR1, PA2G4, PABPC1, PABPC4, PACSIN2, PARK7, PCBP1, PCBP2, PCMT1, PDCD6IP, PDIA3, PDIA6, PDS5B, PEBP1, PFAS, PFDN2, PFDN6, PFKL, PFN1, PGAM1, PGAM2, PGK1, PI4K2A, PICALM, PIN4, PIP4K2B, PIR, PKLR, PKM, PLCB3, PNN, PNP, PNPO, PPA1, PPA2, PPIA, PPIB, PPIP5K1, PPP1CB, PPP1CC, PPP2CA, PPP2R2A, PPP2R2D, PRDX2, PRDX3, PRDX5, PRDX6, PRKDC, PRPF3, PRPS1, PSAT1, PSIP1, PSMA1, PSMA2, PSMA3, PSMA4, PSMA5, PSMA6, PSMB1, PSMB3, PSMB4, PSMB5, PSMB6, PSMC1, PSMC2, PSMC4, PSMC5, PSMD11, PSMD12, PSMD14, PSMD2, PSMD3, PSMD5, PSMD6, PSMF1, PSPC1, PTPN7, PYGB, RAB10, RAB11B, RAB25, RAB35, RAB5A, RAB5B, RAB6B, RAB8A, RAD23A, RAD23B, RANBP1, RANBP2, RANBP3, RANGAP1, RAP1A, RAP2B, RARS1, RBM24, RBM3, RBM8A, RCC2, RGPD5, RGS10, RIC8A, RNH1, RO60, RPIA, RPL10A, RPL12, RPL13, RPL19, RPL21, RPL23, RPL24, RPL29, RPL30, RPL34, RPL5, RPL6, RPL7, RPL7A, RPLP0, RPLP1, RPN1, RPS10, RPS12, RPS15A, RPS18, RPS19, RPS2, RPS20, RPS21, RPS23, RPS25, RPS28, RPS3A, RPS4X, RPS6, RPS7, RPS8, RPS9, RTCB, RTRAF, RUVBL1, S100A6, S100A9, SAFB2, SAP18, SCFD1, SCP2, SELENBP1, SEPHS1, SERBP1, SERPINB1, SET, SFPQ, SH3BGRL, SH3GLB2, SLC2A1, SLC2A4, SLC7A5, SMC2, SMC3, SMC4, SMU1, SNAP23, SND1, SNRNP40, SNRPA, SNRPD1, SNRPD2, SNRPD3, SNX3, SNX6, SOD1, SP3, SPTB, SRI, SRP68, SRSF2, SSRP1, ST13, STAG2, STOM, STRN3, SUGT1, TALDO1, TARS1, TBC1D15, TBCA, TCP1, TERF2IP, TFRC, TGM2, THYN1, TKT, TLN1, TMED10, TMOD1, TNRC6C, TOP2A, TPI1, TPM3, TPP2, TPR, TPT1, TRIM10, TRIP12, TUBA1A, TUBA1C, TUBA3C, TUBB2A, TUBB2B, TUBB4A, TUBB4B, TXN, UBA1, UBA52, UBAC1, UBE2H, UBE2L3, UBE2NL, UBE2O, UBE2V1, UBR4, UFD1, UFL1, UMPS, USO1, USP10, USP14, USP15, USP47, USP9X, USP9Y, VARS1, VCP, VPS29, VRK1, VRK2, WARS1, WBP11, XPNPEP1, XPO1, XPO4, XRCC5, YARS1, YKT6, YWHAE, YWHAG, YWHAH

Column: NIHMS843601-supplement-Table_S6.xlsx-Histones-gene
Caption: overall distribution of the cell compartment in which they should be located (Figure 7E; **Table S6**)
Genes (39): H1-0, H1-1, H1-10, H1-2, H1-3, H1-4, H1-5, H2AC11, H2AC12, H2AC14, H2AC18, H2AC20, H2AC21, H2AC25, H2AC4, H2AC6, H2AC7, H2AJ, H2AX, H2AZ1, H2AZ2, H2BC11, H2BC13, H2BC14, H2BC15, H2BC17, H2BC18, H2BC21, H2BC26, H2BC3, H2BC5, H2BC9, H3-3A, H3-3B, H3-4, H3C1, H3C15, H4C1, MACROH2A1

Column: NIHMS843601-supplement-Table_S5.xlsx-Overall-gene
Caption: cell cultures were analyzed to determine the relative distribution of 1,318 proteins (Figure 7C; **Table S5**)
Genes (1265): AAAS, AARS1, ABCB10, ABCC4, ABCE1, ABCF1, ABHD14B, ACAA2, ACADVL, ACAT1, ACIN1, ACLY, ACO1, ACO2, ACP1, ACSL3, ACSL6, ACTA1, ACTA2, ACTB, ACTC1, ACTG1, ACTG2, ACTN4, ACTR1A, ACTR2, ACTR3, ACYP1, ADAR, ADD1, ADD2, ADH5, ADISSP, ADK, AFP, AGO1, AGO2, AGO3, AHCY, AHSA1, AHSP, AK1, ALAD, ALAS2, ALDH16A1, ALDH9A1, ALDOA, ALDOC, ALYREF, AMBP, ANAPC7, ANK1, ANP32A, ANP32B, ANP32E, ANXA5, ANXA7, AP2A1, AP2A2, AP2B1, AP2M1, AP2S1, APC2, APEH, APEX1, API5, APRT, ARCN1, ARF1, ARF3, ARF4, ARF6, ARG1, ARG2, ARGLU1, ARHGAP17, ARHGDIA, ARL2, ARPC2, ARPC4, ASF1A, ASH2L, ATG3, ATIC, ATP1A1, ATP1B3, ATP2A2, ATP2B4, ATP5F1A, ATP5F1B, ATP5F1C, ATP5IF1, ATP5ME, ATP5PB, ATP5PD, ATP5PO, ATP6V0A1, ATP6V1A, ATP6V1B2, ATP6V1D, ATP6V1E1, BANF1, BAX, BCAS2, BCL2L1, BCL2L2, BCLAF1, BLVRA, BLVRB, BOLA2, BOLA2B, BPGM, BRCC3, BRD3, BRD4, BSDC1, BSG, BUB3, C19orf53, C2orf81, C9orf78, CA1, CA2, CACNA1E, CAD, CALCOCO1, CALM1, CALM2, CALM3, CALR, CAND1, CANX, CAP1, CAPN1, CAPNS1, CAPZA1, CAPZA2, CAPZB, CARHSP1, CARS1, CAST, CAT, CBR1, CBR3, CBX3, CBX5, CCAR1, CCAR2, CCDC124, CCDC175, CCDC6, CCDC77, CCT2, CCT3, CCT4, CCT5, CCT6A, CCT7, CCT8, CD2AP, CD36, CD44, CD47, CD59, CDC37, CDC42, CDK1, CDK11A, CDK11B, CDK12, CDKN1B, CDKN2C, CENPU, CFL1, CGGBP1, CHCHD3, CHD2, CHID1, CHMP1B, CHMP2A, CHMP3, CHORDC1, CLCN7, CLIC1, CLIC4, CLTA, CLTB, CLTC, CMAS, CMPK1, CMPK2, CNDP2, CNP, COL1A1, COPB2, COPG1, COPG2, COPS2, COPS4, COPS5, COPS8, CORO1C, CORO7, COX4I1, COX5A, CPOX, CPT1A, CPVL, CRKL, CRLF3, CRYM, CS, CSDE1, CSNK1A1, CSNK1A1L, CSNK2A1, CSNK2A2, CSNK2A3, CSNK2B, CSTB, CTNNBL1, CTPS1, CTSB, CUL4A, CUL4B, CYB5A, CYB5R1, CYB5R3, CYRIB, DARS1, DBNL, DCAF8, DCTN2, DCUN1D1, DDB1, DDI2, DDOST, DDT, DDX1, DDX17, DDX21, DDX23, DDX27, DDX39A, DDX39B, DDX3X, DDX3Y, DDX46, DDX5, DDX6, DEK, DHX15, DHX9, DIAPH1, DIS3L2, DKC1, DLD, DMTN, DNAJA1, DNAJA4, DNAJB4, DNAJC2, DNAJC8, DNAJC9, DNM2, DNPH1, DPM3, DPP3, DPY30, DRG1, DTYMK, DUT, DYNLL1, EDF1, EEF1A1, EEF1B2, EEF1D, EEF1E1, EEF1G, EEF2, EFHD2, EFTUD2, EHD1, EHD2, EHD3, EIF1, EIF1AX, EIF1AY, EIF1B, EIF2S1, EIF2S2, EIF2S3, EIF2S3B, EIF3A, EIF3B, EIF3C, EIF3CL, EIF3D, EIF3F, EIF3G, EIF3I, EIF3J, EIF3L, EIF3M, EIF4A1, EIF4A2, EIF4A3, EIF4E, EIF4G1, EIF4H, EIF5, EIF5A, EIF5AL1, EIF6, ELAVL1, ELOC, EMD, ENO1, EPB41, EPB42, EPRS1, ERH, ERP29, ESD, ETF1, ETFA, ETFB, EWSR1, EXOC6, EXOSC4, EZR, FABP5, FAH, FAM114A2, FARSA, FARSB, FASN, FAU, FBL, FBXO30, FDPS, FDXR, FECH, FEN1, FH, FIS1, FKBP1A, FKBP2, FKBP3, FKBP4, FKBP5, FLOT1, FLOT2, FN3K, FSCN1, FTH1, FTL, FUBP1, FUBP3, FUS, G6PD, GABARAPL2, GANAB, GAPDH, GAPVD1, GART, GBF1, GCLC, GCLM, GCN1, GDE1, GDI2, GET3, GFUS, GGCT, GLOD4, GLRX, GLRX3, GLRX5, GLYR1, GMPR, GMPS, GNA13, GNAI1, GNAI2, GNAI3, GNAO1, GNB1, GNB2, GNB4, GOT1, GPI, GPS1, GPT, GPX4, GRB2, GRHPR, GRIN1, GRIPAP1, GSPT1, GSTO1, GSTP1, GTF2B, GTF2F2, GTPBP1, GTPBP2, H1-0, H1-1, H1-10, H1-2, H1-3, H1-4, H1-5, H2AC11, H2AC12, H2AC14, H2AC18, H2AC20, H2AC21, H2AC25, H2AC4, H2AC6, H2AC7, H2AJ, H2AX, H2AZ1, H2AZ2, H2BC11, H2BC13, H2BC14, H2BC15, H2BC17, H2BC18, H2BC21, H2BC26, H2BC3, H2BC5, H2BC9, H3-3A, H3-3B, H3-4, H3C1, H3C15, H4C1, HACD3, HADH, HADHB, HAGH, HARS1, HBA1, HBB, HBD, HBG1, HBG2, HBM, HBQ1, HBZ, HCFC1, HDAC1, HDAC2, HDGF, HDHD2, HEBP1, HECTD1, HEMGN, HEXIM1, HGS, HINT1, HINT2, HK1, HMBS, HMGA1, HMGB1, HMGB2, HMGB3, HMGN1, HMGN2, HMGN5, HMOX1, HNRNPA0, HNRNPA1, HNRNPA2B1, HNRNPA3, HNRNPAB, HNRNPC, HNRNPD, HNRNPF, HNRNPH1, HNRNPH2, HNRNPH3, HNRNPK, HNRNPL, HNRNPM, HNRNPR, HNRNPU, HNRNPUL1, HNRNPUL2, HP1BP3, HPRT1, HSP90AA1, HSP90AB1, HSP90B1, HSPA4, HSPA5, HSPA8, HSPA9, HSPB1, HSPD1, HSPE1, HSPH1, HYOU1, IARS1, IBA57, IDE, IDH1, IDH2, IL18, ILF3, ILKAP, IMMT, INIP, INTS1, IPO11, IPO5, IPO7, IQGAP2, ISG20, ISOC1, ITGB1, ITIH4, ITPRIP, KARS1, KDM1A, KHDRBS1, KHSRP, KIF4A, KIF4B, KPNB1, LAMP2, LAMTOR1, LAMTOR3, LAMTOR5, LAP3, LARP7, LARS1, LASP1, LBR, LCP1, LDHA, LDHB, LEMD2, LEO1, LETM1, LGALS3, LGALS8, LIG1, LMNA, LMNB1, LMNB2, LONP1, LRBA, LRRC47, LRRC59, LSM2, LSM7, LSM8, LTA4H, LUC7L2, LXN, MACROH2A1, MAGOH, MAGOHB, MAGT1, MAP2K2, MAP2K3, MAP2K6, MAPK1, MAPRE1, MAT2A, MATR3, MBLAC1, MCM2, MCM3, MCM4, MCM5, MCM6, MCM7, MDH1, MDH2, METAP2, MKI67, MOB1A, MOB1B, MPDU1, MPG, MPP1, MPST, MRE11, MRTO4, MSH6, MSN, MTA2, MTHFD1, MTPN, MTREX, MVD, MYDGF, MYG1, MYH10, MYH9, MYL12A, MYL12B, MYL4, NAA15, NAA50, NACA, NAE1, NAMPT, NANS, NAP1L1, NAP1L4, NAPA, NAPG, NAPRT, NARS1, NASP, NATD1, NCAPD2, NCAPG, NCAPH, NCEH1, NCLN, NDUFA13, NDUFS2, NDUFV1, NEDD8, NELFB, NFE2, NFYC, NGLY1, NHP2, NIPSNAP3A, NME1, NME2, NMT1, NOLC1, NONO, NOP56, NOP58, NOP9, NOSIP, NPEPPS, NPLOC4, NPM1, NRDC, NSF, NSFL1C, NSUN2, NUCB2, NUCKS1, NUCLEOLIN, NUDC, NUDT1, NUDT21, NUDT4, NUMA1, NUP107, NUP133, NUP153, NUP155, NUP205, NUP210, NUP43, NUP54, NUP62, NUP93, NUTF2, OAT, OGDH, OGT, ORM1, ORM2, OSBP2, OTUB1, OXSR1, P4HB, PA2G4, PABPC1, PABPC4, PABPN1, PACSIN2, PAFAH1B3, PAICS, PARK7, PARP1, PCBP1, PCBP2, PCK2, PCMT1, PCNP, PDAP1, PDCD5, PDCD6, PDCD6IP, PDHB, PDIA3, PDIA6, PDS5B, PEBP1, PEDS1, PFAS, PFDN2, PFDN4, PFDN6, PFKL, PFN1, PGAM1, PGAM2, PGD, PGK1, PGLS, PGRMC2, PHB1, PHB2, PHF5A, PHF6, PHGDH, PI4K2A, PICALM, PIN1, PIN4, PIP4K2A, PIP4K2B, PIR, PITHD1, PITPNA, PKLR, PKM, PLCB3, PNN, PNP, PNPO, POLDIP2, POLDIP3, POP1, PPA1, PPA2, PPIA, PPIB, PPIH, PPIP5K1, PPIP5K2, PPME1, PPOX, PPP1CA, PPP1CB, PPP1CC, PPP1R7, PPP1R8, PPP2CA, PPP2CB, PPP2R1A, PPP2R2A, PPP2R2D, PRAMEF12, PRDX1, PRDX2, PRDX3, PRDX5, PRDX6, PRKAR1A, PRKCSH, PRKDC, PRL, PRMT5, PRP4K, PRPF19, PRPF3, PRPF31, PRPF6, PRPF8, PRPS1, PRPS1L1, PRPS2, PRPSAP1, PRPSAP2, PSAT1, PSIP1, PSMA1, PSMA2, PSMA3, PSMA4, PSMA5, PSMA6, PSMA7, PSMB1, PSMB3, PSMB4, PSMB5, PSMB6, PSMC1, PSMC2, PSMC3, PSMC4, PSMC5, PSMC6, PSMD1, PSMD11, PSMD12, PSMD13, PSMD14, PSMD2, PSMD3, PSMD4, PSMD5, PSMD6, PSMD7, PSMD8, PSMD9, PSME1, PSME2, PSMF1, PSPC1, PTBP1, PTBP3, PTGES3, PTMA, PTMS, PTPN7, PTRH2, PTRHD1, PUF60, PUS1, PYCR3, PYGB, RAB10, RAB11A, RAB11B, RAB1A, RAB1B, RAB21, RAB25, RAB2A, RAB2B, RAB35, RAB3IL1, RAB5A, RAB5B, RAB5C, RAB6A, RAB6B, RAB7A, RAB8A, RACK1, RAD21, RAD21L1, RAD23A, RAD23B, RAD50, RALY, RAN, RANBP1, RANBP2, RANBP3, RANGAP1, RAP1A, RAP1B, RAP2B, RARS1, RBBP4, RBBP7, RBM14, RBM15, RBM24, RBM25, RBM3, RBM38, RBM39, RBM8A, RBMX, RCC1, RCC2, RDH11, RECQL, REXO2, RFESD, RGPD1, RGPD2, RGPD3, RGPD4, RGPD5, RGPD8, RGS10, RHCE, RHD, RIC8A, RILP, RMDN3, RNF123, RNH1, RNPS1, RO60, RPA1, RPA2, RPA3, RPF2, RPIA, RPL10, RPL10A, RPL10L, RPL11, RPL12, RPL13, RPL13A, RPL14, RPL15, RPL17, RPL18, RPL19, RPL21, RPL22, RPL23, RPL23A, RPL24, RPL26, RPL26L1, RPL27, RPL27A, RPL29, RPL30, RPL31, RPL34, RPL35, RPL35A, RPL4, RPL5, RPL6, RPL7, RPL7A, RPL8, RPL9, RPLP0, RPLP1, RPLP2, RPN1, RPN2, RPS10, RPS11, RPS12, RPS13, RPS14, RPS15A, RPS16, RPS17, RPS18, RPS19, RPS2, RPS20, RPS21, RPS23, RPS25, RPS27A, RPS28, RPS3, RPS3A, RPS4X, RPS5, RPS6, RPS7, RPS8, RPS9, RPSA, RPSA2, RSL1D1, RTCB, RTN3, RTRAF, RUVBL1, RUVBL2, S100A4, S100A6, S100A9, SAE1, SAFB, SAFB2, SAMM50, SAP18, SAR1A, SAR1B, SARNP, SART3, SBNO2, SCAMP2, SCFD1, SCP2, SEC11A, SEC22B, SEC62, SELENBP1, SELENOH, SEPHS1, SERBP1, SERPINA1, SERPINB1, SERPINH1, SET, SETSIP, SF1, SF3A1, SF3A3, SF3B1, SF3B2, SF3B3, SF3B5, SF3B6, SFPQ, SFXN1, SH3BGRL, SH3BGRL3, SH3GLB2, SHMT2, SIGMAR1, SKP1, SLC16A1, SLC1A5, SLC25A3, SLC25A5, SLC25A6, SLC29A1, SLC2A1, SLC2A4, SLC3A2, SLC4A1, SLC7A5, SLTM, SMAP2, SMARCA5, SMARCC2, SMC1A, SMC2, SMC3, SMC4, SMCHD1, SMU1, SNAP23, SNCA, SND1, SNRNP200, SNRNP40, SNRNP70, SNRPA, SNRPA1, SNRPB, SNRPC, SNRPD1, SNRPD2, SNRPD3, SNRPG, SNRPN, SNU13, SNX2, SNX3, SNX5, SNX6, SOD1, SON, SP3, SPTA1, SPTB, SPTBN4, SRI, SRM, SRP14, SRP68, SRRM1, SRRT, SRSF1, SRSF10, SRSF11, SRSF2, SRSF3, SRSF4, SRSF6, SRSF7, SRSF8, SSB, SSR1, SSR4, SSRP1, ST13, STAG2, STEAP3, STIP1, STK24, STMN1, STOM, STOML2, STRN3, STT3A, STX4, STXBP2, SUB1, SUGT1, SUMO1, SUMO2, SUMO3, SUMO4, SUPT16H, SYNCRIP, TAF15, TALDO1, TARDBP, TARS1, TBC1D15, TBC1D22A, TBC1D22B, TBCA, TCEA1, TCERG1, TCP1, TCP11L2, TERF2IP, TFRC, TGM2, THOC3, THOC6, THRAP3, THYN1, TIMM44, TKT, TLN1, TMA7, TMCC2, TMED10, TMED2, TMEM109, TMOD1, TMPO, TMPPE, TMX1, TNIP3, TNPO3, TNRC6C, TNS1, TOP1, TOP2A, TPI1, TPM1, TPM3, TPP2, TPR, TPT1, TRA2A, TRA2B, TRIM10, TRIM23, TRIM28, TRIM58, TRIP12, TRIR, TRNT1, TSC22D4, TSN, TSR1, TTLL12, TTR, TUBA1A, TUBA1B, TUBA1C, TUBA3C, TUBB, TUBB2A, TUBB2B, TUBB4A, TUBB4B, TUFM, TXN, TXNDC17, TXNL1, TXNRD1, U2AF1, U2AF2, UBA1, UBA52, UBAC1, UBB, UBC, UBE2D1, UBE2D2, UBE2D3, UBE2D4, UBE2H, UBE2L3, UBE2N, UBE2NL, UBE2O, UBE2V1, UBE2V2, UBE4A, UBLCP1, UBR4, UBTF, UBXN1, UFC1, UFD1, UFL1, UGGT1, UGP2, UMPS, UQCRB, UQCRC1, UQCRC2, UQCRQ, UROD, UROS, USO1, USP10, USP14, USP15, USP36, USP39, USP47, USP5, USP7, USP9X, USP9Y, VAPA, VAPB, VARS1, VCP, VDAC1, VDAC2, VDAC3, VPS29, VPS45, VRK1, VRK2, WARS1, WBP11, WBP2, WDR26, WDR5, WDR82, XPNPEP1, XPO1, XPO4, XPO7, XRCC5, XRCC6, YARS1, YKT6, YOD1, YPEL5, YWHAB, YWHAE, YWHAG, YWHAH, YWHAQ, YWHAZ, ZC3H18, ZMAT2, ZNF207, ZNF326, ZNF90, ZRANB2

Column: NIHMS843601-supplement-Table_S5.xlsx-contaminants-gene
Caption: cell cultures were analyzed to determine the relative distribution of 1,318 proteins (Figure 7C; **Table S5**)
Genes (6): ALB, KRT1, KRT10, KRT2, KRT9, TF
